Paper: PMC6327976
Source: Rummagene, which extracts columns of genes from supplementary tables. Genes are given as human symbols even where the study used another organism, and not in the table's order.

Column: v1.xml-Table_1-Host_gene
Genes (23): IL6 TMPRSS2 IL10 IL1A LGALS1 IL17A IL1B CPT2 CD55 SFTPA2 NOS3 C1QBP FCGR2A TLR3 TNF RPAIN GATA2 CCR5 IRF7 SFTPB ST3GAL1 DBR1 IFITM3
